Paper: PMC5693545
Gene lists read by software from the paper's tables and supplementary files (Rummagene). Names were converted to human gene symbols, whatever the organism studied; row order is not kept.

Column: 12935_2017_476_MOESM1_ESM.xlsx-TableS3_miR29b_targets-Table_S3_PCR_results_of_genes_targeted_by_miR-29b_in_A172_cells
Genes (89): NREP GRN RLF TNFAIP3 DNMT3B COL4A1 COL15A1 DNMT1 COL2A1 IREB2 IFI30 TBX21 B2M COL4A2 FBN1 TFAP2C ITGA11 COL21A1 COL1A1 MCL1 SPARC COL5A2 TET1 LPL EOMES TDG SPRY1 COL3A1 BBC3 MBTD1 SP1 BCL2 LAMC1 SFPQ DICER1 S100B MMP24 CDK6 RPLP0 SERPINB9 BACE1 PXDN ELN PPM1D HPRT1 FOXJ2 NAV3 COL5A3 GLUL ADAMTS9 BCL2L11 CTNNBIP1 DGKD MYCN SRSF10 BMF ZFP36L1 ELF2 ZFP36 DUSP2 HDAC4 FGA FGG PMP22 CD276 BAK1 ADAM12 COL7A1 TGFB3 PTEN GAPDH ACTB TCL1A DNMT3A PPP1R13B NID1 ACVR2A PIK3R1 FGB HRK PCDHA12 FEM1B VEGFA DNAJB11 MMP15 CDC42 COL1A2 SESTD1 AK3
